Paper: PMC3272053
Gene lists read by software from the paper's tables and supplementary files (Rummagene). Names were converted to human gene symbols, whatever the organism studied; row order is not kept.

Column: mv-v18-241.nxml--Unnamed_0
Caption: likely to be highly expressed and consistently expressed non-housekeeping genes of the human TM (**Table 7**)  Ten genes identified in all studies and miRNAs predicted to target these genesALDH1A1CDH11CXCR7CHI3L1FGF2GNG11IGFBP5PTPRMRGS5TUSC3
Genes (11): ACTB B2M CYP1B1 FOXC1 GAPDH HPRT1 LTBP2 MYOC OPTN PITX2 WDR36

Column: mv-v18-241.nxml--Gene
Genes (10): ACKR3 ALDH1A1 CDH11 CHI3L1 FGF2 GNG11 IGFBP5 PTPRM RGS5 TUSC3
